Paper: PMC7309456
Source: Rummagene, which extracts columns of genes from supplementary tables. Genes are given as human symbols even where the study used another organism, and not in the table's order.

Column: cbm-17-253.nxml--Transporter
Caption: **Table 2**  A summary of the interaction between ABC transporters and the HoC and the underlying mechanismsABCB1ABCB5ABCC1ABCG2ABCC4ABCC2ABCC3ABCC6ABCC7ABCC8ABCB2ABCB3
Genes (8): ABCA1 ABCA13 ABCA3 ABCA7 ABCB5 ABCC3 ABCC5 ABCG1

Column: cbm-17-253.nxml--ABC_transporter_promoting_HoC
Caption: **Table 2**  A summary of the interaction between ABC transporters and the HoC and the underlying mechanismsABCB1ABCB5ABCC1ABCG2ABCC4ABCC2ABCC3ABCC6ABCC7ABCC8ABCB2ABCB3
Genes (12): ABCB1 ABCB5 ABCC1 ABCC2 ABCC3 ABCC4 ABCC6 ABCC8 ABCG2 CFTR TAP1 TAP2
